Gene lists read by software from the paper's tables and supplementary files (Rummagene). Names were converted to human gene symbols, whatever the organism studied; row order is not kept.

Genes (2000): PLK4, HEBP1, SRRT, FAXDC2, PIMREG, SLC16A6, SMARCD3, PHC2, NT5C1A, TMEM150A, HRCT1, EHD4, STARD6, NMNAT3, EML2, RIC3, AFAP1L2, ARMC12, RSPH4A, NOTCH3, FAM240B, FBXO15, PDZD7, CFAP43, ENOSF1, NME5, DNAJC9, APOM, CENPT, NPBWR1, MTFR2, MASTL, SLC11A1, DCLRE1B, KIF12, ORC6, MYRFL, RASGEF1B, RRM1, NUP88, CENPQ, NEK2, AKAP3, NUP62CL, ZNF550, ASF1B, FRMD4A, DENND6B, REEP1, ANKH, ADAMTS6, ZNF628, TAF9B, XRCC2, SHMT1, CDK17, ORC1, CEP152, SHROOM3, IFI27L2, ZNF556, IQSEC2, IGFBP3, CHAF1B, DNTT, CDKL2, PPRC1, CCNE2, ABHD3, GABRA3, GINS4, LRRC59, DTYMK, ECHDC3, RPL17, GRIN1, THBD, MAP3K15, HMCN2, MYBL1, ING4, SV2A, ERV3-1, VWF, SLC18A3, SLC6A13, PBK, CSTA, SLC38A10, RHBDL1, LRCOL1, CYSLTR2, CTNNA2, PRR16, TOGARAM2, GJA9, GTPBP4, N4BP2L1, IKZF2, FANCD2, ZNF548, ADAMTS13, PDE1A, PNPLA1, L1CAM, FBXO27, RPL13A, SNRPA, CCDC3, TK1, RANBP1, NUP205, SPOCD1, ABHD8, ZNF267, CERKL, DNAAF4, ADAM33, CGNL1, PLAU, SAMD13, CORO1A, HAUS7, CEP162, ANKRD1, ETV5, THBS3, CCDC7, ABI3, ACSM3, GREM2, BIRC2, IRF9, XYLT1, DHRS3, TMEM169, TYMS, C5, SLC17A1, ESCO2, DRC3, TOMM40, ANAPC1, ANO7, NOP56, TOPBP1, ANKRD24, URB2, ENC1, MEX3B, ELL2, CCBE1, NEIL1, PPP1R3C, SLC24A1, EPS8L1, GIMAP6, ISLR, HMGA1, DEPP1, RNF152, CCDC18, MYEF2, KIF23, TMEM139, NUCLEOLIN, ASAH1, FRMPD1, IL17RC, RSPH9, RFC3, ARHGAP9, CENPW, ABCA1, VGLL2, OLFML1, DNASE1, NUTM2F, MIS18A, DNAAF6, RHEBL1, TIMP2, DLEC1, IRF4, ARHGEF10L, CCN3, GPRIN3, FST, TMPO, NGFR, ANKRD33B, LIN9, FBXO24, ANLN, CD320, LRTM3, CAPN3, PDLIM4, NAA80, ESYT3, SORBS1, OLFML2B, HS1BP3, SERTM1, KRT12, GPR3, MINDY2, CCDC200, OCA2, ADGRA2, OSR1, LRRC15, KCNJ14, FOLR1, LAMA1, CPLX2, MSLN, NOLC1, SPATA13, NXF3, FTL, LYAR, TNFAIP2, MAST4, SPNS3, SCN5A, LRRC73, HYCC1, PRIMA1, ARHGEF39, CBLN3, RFC4, ANKRD65, ETHE1, GABRB3, POPDC3, NEDD4, LYRM1, CSMD2, KIF15, RIMS3, SLC43A3, PCDHB12, RCC1, DSCC1, DOCK4, STBD1, NOS3, DSC2, MANF, GPR132, SPAG6, TULP2, SNAI3, TBX3, MAOB, NEDD1, TMOD2, ABCC6, ZFP28, GTF2IRD2B, BST1, CTSA, CDK2AP2, SMTNL2, SLC35G1, RAB11FIP4, DCHS2, FANCG, CD177, HYOU1, RMI2, NCCRP1, SPATA6, ZNF221, NIBAN2, LMNTD2, ERICH2, BPGM, CELSR3, ADAM8, RAD51C, CPN2, SMTN, HHAT, PRSS58, NEBL, TMEM107, CCDC163, DIAPH3, MACC1, MMP13, HSD3B7, ZNF467, TMEM101, DBNDD1, GZF1, KIF14, CFAP221, XKR9, CENPF, RAD51, TRPC5OS, E2F1, IL20RA, CHAF1A, TMEM106A, CCDC110, KCNK7, RECQL4, KIFC1, NPL, IL17RD, SMIM10L2B, MB, FMNL1, SMC1A, FBXO2, CCDC169, JAM2, RUMY1, WEE1, DLX3, GINS2, EOMES, TEDC2, BCL3, TOP2A, FBXO32, NEU1, NUP93, DCT, ADAMDEC1, DENND5B, MC3R, INO80C, CD101, SLC26A8, HPSE, VARS1, TPTE2, RRM2, RANGAP1, MYO1F, C2CD2L, NDRG1, KLHDC7A, SLC44A2, POLA2, TREX2, MMP19, STAP2, TMEM150C, CIB2, SYNPO2L, KRT80, FOSL1, MPND, SELENOO, EZH2, AK7, TMEM202, CCDC134, ERBB4, TTBK1, HIGD1B, KCNH1, CERCAM, NUF2, HES6, SEC24D, PLXDC1, EZH1, TBC1D2, TTF2, ATOH8, CRB1, DNAAF11, PAPSS2, ATG9B, G3BP1, MEGF11, IGLON5, CCNB2, EDA, DDIAS, SLC60A1, SH3YL1, STING1, NHLH1, PDE1B, ITIH5, A4GALT, DUSP23, NPY1R, BUB1B, OGDHL, BMPER, RASD2, ARHGAP33, RIPOR2, NDE1, PNPLA7, SYTL2, PCK2, IGSF11, SNAP91, AK8, FAM50B, PXN, FCGRT, SAXO1, LAS1L, ACTRT3, TSC22D1, DNMT3B, ADAMTSL4, CCNA2, ZNF385B, CRYGD, SLC44A3, SPRY4, HSP90AA1, BUB1, RORC, TEX264, GPSM3, FMNL3, MPPE1, ACSM5, WDR4, CXCR4, GDA, CASP5, RAD9B, ACCS, IDNK, KCNK5, ZGRF1, KLLN, MYO15B, ADIRF, TUBB1, BRICD5, TLR5, PPL, DNAI3, CENPH, TNNC1, DDX11, SYNJ2, MCM10, ARL4D, E2F2, IGFBP6, CORO2B, MTHFD1, CCDC9B, SDC1, CHORDC1, KMT5A, NRN1, PPIL6, METTL9, RASA4B, ZNF709, CPAP, CADM3, GNPTG, SELENOK, PNMA3, KRT2, JUND, LRFN5, EXOC3L1, VAV1, CAMK2D, FRK, ASTN2, XRCC3, FZD2, C1RL, MYBL2, TRIM5, LIPC, HSD17B14, VMAC, GGT1, RAB3IL1, CEP128, SHROOM2, RRAGD, RPA3, PPM1D, HMGA2, CX3CR1, SNRPB, IL11, DNMT1, SLC25A22, DNASE2B, ZNF214, ARHGAP36, SIGLEC1, TONSL, PRIM1, BHLHA15, PLXDC2, DDX39A, PTK2B, EEF1AKMT4, RAD54B, GMEB1, SNRPG, SPEF2, FOXP3, LXN, MEST, FEN1, CEP135, CKAP2L, MARVELD1, TRIM47, PLA2G12A, GALNT9, BNIPL, RRAGC, DPYD, CFAP251, SPSB1, ERN2, PPM1H, CARMIL3, HPR, ABCC11, FLVCR1, CABP5, SKA1, RNASET2, RINL, POU2AF3, ERICH6, PACRG, PACC1, KISS1R, MAMLD1, STX11, GATM, CPLX4, PLPP6, INPP5J, PPFIA4, MSRB2, RAI2, CD52, BBS1, C5AR2, SAPCD2, APOA5, SLC45A3, MCM5, RDM1, CENPU, DIO2, CCNF, FRMD4B, BORA, CENPN, TRPM1, NCAPD2, SPHK1, OIP5, BCAS1, SLPI, NR4A2, GRID1, INSR, IGFLR1, PDE9A, MYLK2, UBE2T, SOD3, MND1, GNG2, CATSPER2, ZNF32, GALNT13, SOX8, CEP55, ADGRB3, POLM, TENT5A, DAW1, ARHGAP31, CILK1, ARL13B, PRAG1, DRC1, ZNF572, SLC25A48, PLCG2, PYROXD2, FAM107A, PKN3, DRC10, PIF1, NUP35, FBP1, CCL5, GOLT1A, ZNF875, HSPA5, MYOG, PDE4C, AJUBA, CD302, S100A2, EIF3F, NATD1, PLD6, EPN3, IRF2, CYP39A1, MST1, YPEL3, NUPR1, EPHA10, CYGB, TACC3, CRISPLD2, TNFRSF1B, EFHD1, RGL3, KIF2C, LRP4, LTB4R, SENP8, TAGLN, SH3TC2, HEY1, KLF15, NSG1, MORC1, DBF4, MTURN, TBKBP1, SPATA17, NPTX1, TTK, NCAM2, SUPT3H, ADGRF3, RND1, MIS18BP1, COX17, IRX5, SFXN5, CDKN1C, ATP6V0A4, HOXA10, TREM1, ACP5, NEFM, SMIM10L2A, OPLAH, CDCA2, ENTREP1, NT5C1B, CCL7, CRELD2, EME1, IGF2BP1, LDHAL6A, ERCC6L, ERBB2, CLIP3, PPM1L, VWA7, NCOA4, MYOCD, PCDHB13, CRIP1, ATAD2, F8, CLBA1, PPP1R3F, IL18, SLC25A27, PMAIP1, GPIHBP1, EXO1, FANK1, ZNF251, COLEC10, KIF4A, PDZRN3, SERPINA3, RILPL2, CELF5, EIF4B, TPM2, FANCA, PCP2, GABRG3, RAP1GAP2, ALKAL2, CALR3, DOCK6, E2F7, CENPE, PRC1, CREG2, LAT2, TAS1R1, SLC15A2, ICA1, CFAP69, HIPK1, PDSS1, CDC20, SUV39H1, JCHAIN, MAGEA11, CDC25C, HDAC11, SPATA33, UNKL, EVA1B, SEZ6L2, VSTM5, SOX6, TMEM119, CXCL8, HS3ST3A1, IFT70A, TMEM94, SHBG, SHLD3, PMFBP1, ZNF185, AUTS2, CALCRL, CCDC30, RNASE10, MITF, NKAIN1, XRRA1, NEURL1B, TNS3, SHISA4, RASIP1, FAM229B, POLQ, NOP58, DHFR, PCLO, RPL18, NPNT, LDHD, KCNT1, KLRK1, PPEF1, CENPL, ZNF648, FAM187A, MEIG1, FAM149B1, DNAH7, VEPH1, CYP2C19, FHOD3, TAT, HSD17B11, LRRN4CL, SLC25A19, GLUL, AK9, B3GNT7, ZDHHC23, ASIC3, GMFG, CYP4F11, HAUS3, LPIN3, DMBX1, SPDL1, VWA5A, KCNJ4, TRIP6, CDCA4, PLCD1, HS3ST1, DDIT4L, PDLIM2, PDIA4, NTN4, NCAPH, HTR2A, PTPN6, MPL, MYLK, PEX11G, HSP90B1, MAGIX, SYCE3, KNSTRN, KDM6B, CAPN14, NR3C2, CENPI, OAS2, F11R, HAUS5, AHSG, SERPING1, PXMP2, ITGA8, WDHD1, TPX2, FOXI1, CAPN8, SESN3, ZCCHC18, ZNF530, PMCH, KIF20B, RASL11B, SPC25, SRSF2, S100A4, GPC6, MTHFR, SAMD5, KLHL24, ATP13A4, FAM110A, OTUD6B, SIDT2, ACTA1, TSNARE1, SH2B2, HROB, DDX52, CCDC158, TMEM97, PA2G4, CFAP53, SH3TC1, TRAM1L1, COL6A3, TM4SF4, PLA2G6, RPS6KA6, CDKN2C, TNFSF12, RIPPLY1, GTSE1, CNN1, TIMP3, DCAKD, PIGZ, DDX21, UBL3, NDC80, PTGES, SDC2, PKIA, INPP5D, PCDHB15, PSMD1, GRN, FBXL2, SMIM1, LMNB1, WNT7A, SLC9C1, EMILIN1, KNTC1, SPARC, CEACAM19, MEAK7, HELLS, PMF1, BMP8B, ALOX5, MCHR1, TMEM50B, SHANK2, DALRD3, UNC13A, BCAM, NCAPG2, APOBEC3H, RBM20, RSPH3, FRRS1L, SLC35F2, MCIDAS, RPL10, EPB41L4A, SYNPO, GNG7, LRRC56, TNFRSF9, RBP4, DHRS12, RPL3, CCDC77, ZFR2, DNAJA1, MMP11, PRR11, DDC, NET1, RFC5, MCM2, CD44, PCDHB6, ANKRD22, CFAP52, LTC4S, KIF11, VWA3B, RNF212, SOX2, HTR7, FCRLB, NXT1, MROH2A, RYR2, TLX3, RHBDF1, HOGA1, TNFRSF18, GAS2L3, ID3, ILDR2, ABTB3, ADAM23, IL4I1, KRT79, RAD51AP1, EGR3, UCP2, FOXJ1, PTPRN2, SYT17, TMEFF1, SARDH, GHDC, SLC19A1, EHD2, SP9, PDCD4, LIN54, IGSF3, TEX14, AKAP17A, TMEM232, SORL1, ACAP1, KCNE2, RAB38, TBXAS1, ZBTB8B, CDCA5, DEGS2, PCDHB8, ZNF461, LIPA, SORBS2, TRIP13, MCM7, STAT4, E2F8, SYTL3, NCAPG, DRC11, USH1C, BRCA1, CD163, METTL21A, PLEKHA4, NRTN, NOTCH4, PCLAF, YPEL2, LIF, MAP1LC3C, DNHD1, STK32A, SPATA6L, FMO4, PSME2, ZWINT, LRRC9, IGFN1, ZNF441, FXYD1, SLC25A15, CCT6A, SRSF1, KIF22, ZBTB47, BAIAP2L1, POU2F2, RAD18, STIL, CCDC73, DRC9, FBLN5, CLGN, CYS1, TMEM220, GRAMD1C, TFRC, AK1, NEMP1, SALL2, MCM6, COXFA4L2, C3AR1, TNFAIP3, RACGAP1, GLRA2, LURAP1, FAM227B, CSGALNACT1, NRGN, HNMT, GPRC5C, MID1, DESI1, SPC24, ARMC2, PRKCSH, ACSS3, IGFBP5, FHDC1, CRYAB, NEFL, RBPMS, CDKN3, SLC4A7, KITLG, DOK5, CHGB, GEM, SELPLG, ECH1, ZNF846, CYP26B1, IL33R, TLNRD1, EXD3, ZNF618, NHS, ZSCAN31, RUNDC3A, SKA3, CCDC74B, TTC23L, TBR1, MDH1B, OSBPL7, DNAI7, CFB, F3, GCNT2, FIGNL2, PCNA, IGBP1, MILR1, FIGNL1, SAMD15, GCNT1, PRCD, MERTK, ARHGAP19, EMP2, DEF6, CFAP70, PDE3A, SLC7A13, RNF125, RPE65, MAF, HNRNPA2B1, NPC1L1, GABPB1, PITPNC1, NPR3, FANCI, SLC38A5, ZNF607, FAM47E, PMEPA1, UNC79, SAT2, KLHL29, BAZ1A, ARPC5L, CRTAM, PROX2, CFAP91, FER1L6, FTH1, CA11, GNB5, HAVCR2, CFAP61, XKR4, PLSCR4, ADGRF5, SNRPF, ANGPTL6, CCDC107, MXD4, TIMELESS, INSYN1, LEKR1, THBS4, HNRNPH1, TSKU, TRAF1, MFSD2A, VAV3, NOSTRIN, AOC2, TRPC6, PSMD2, BTBD2, ESM1, B4GALT4, SP7, KLHL14, PCOLCE2, PASK, EPHX1, CDC45, DNA2, ZNF790, MAN1C1, LRRC63, PNLDC1, WDR62, DEPDC1, B3GNT3, KLHDC1, POLE, CDK6, CSRNP1, ANGPTL7, SDSL, LTA, TMEM8B, ZNF667, TP53INP1, SYNE4, ZNF616, HYLS1, REL, PDE3B, MIEF2, CROT, CMTM8, ELOVL7, SPTBN5, ITPKA, SEMA6A, LBR, TMEM92, SLC14A1, OSCP1, HAUS8, VPS37D, FUS, CHPF, KCNJ8, TNNT2, HDAC9, CDCA7, PSRC1, ZNF114, BARD1, BLM, ENO3, APBB3, KCTD19, BCO1, TSNAXIP1, APOB, PCP4L1, PYCR3, PBX1, SLC2A6, CEP192, TCN2, BMP4, SIAE, DAB2, TYK2, GPRIN1, LYZ, PLK3, CFAP47, NCF4, PRPS1, H2AX, PIK3R2, GRWD1, NIF3L1, TRPM4, DHRS13, LYNX1, HSD11B1, ALOXE3, TLCD4, BEGAIN, MYO1A, ZNF704, INAVA, ZNF608, TMEM225B, ELK3, TMEM182, CHRM3, IL1RAPL1, CDC25A, EPS8L2, CIT, REEP4, PXMP4, ATAD5, TTC21A, AZGP1, HAT1, SNRPA1, CKS1B, PXYLP1, SNX22, ZNF627, GRTP1, LRP5, ANKRD9, LRRC75B, ZMYND12, TMEM63C, MEGF10, MAP2K1, AMDHD2, CTSL, ANKRD31, ELSPBP1, ANO2, FA2H, GALNT16, ARSG, HLX, GINS3, MXRA8, CLSPN, PRR36, DNAI4, SMC2, TBL1X, JAK3, ERFE, PFN4, CDNF, TRPM5, STRIP2, CCDC121, ZNF285, RAB9B, FOXN2, CRY1, ATP6V1E2, PRKDC, IL1RN, SLC35D2, ADORA2A, BTG2, DDX46, LPA, SLC40A1, STAMBPL1, PNCK, DYNC2LI1, MORN5, PAQR7, LRRC23, TPP1, RTL9, RHBDL3, TET3, SCG5, EMP1, CTSD, MAGI2, FKBP14, CCNA1, CD68, DNAH12, MCM3, NEB, OVOL1, MYL5, CCDC60, MAP2K3, ENO4, GREM1, CORO2A, GPR85, NKD1, RRAD, PSMD12, TGM3, SLC43A2, CKAP2, TEX101, ANP32E, LRRC8C, MLLT11, ZNF786, CCNG2, PTPRH, USH1G, KLHL32, PHYKPL, CD24, SULT1C2, PNPLA4, C1R, BIRC5, SMC5, CHST11, ADGRD1, AKAP14, EDARADD, LLGL2, BGN, MMP1, CCND1, TMEM86A, CCDC122, CDCA8, KPNA2, NPPB, TSHZ1, P2RY2, B3GALT4, CDHR2, BMF, TMEM116, ARHGAP22, KANK2, DNAJC3, THNSL1, PIK3R3, ARHGAP1, RAPGEF3, SOHLH2, IQCK, DNAJB13, PDK4, SLC25A25, STARD5, MST1R, ABCE1, KLC3, TMEM234, P2RY8, TMEM187, GRM8, FAM133A, MYH15, PHF19, ST3GAL1, LDB3, CFH, PLS1, PALM2AKAP2, PSD2, PLD1, DNAH6, NUSAP1, CDC6, CNGA3, NUP107, CHRNA7, CMKLR2, RELT, UBE2S, NIPAL1, ANXA9, SOX9, TIE1, OCIAD2, PRUNE2, TREM2, CDK20, UHRF1, AURKB, CENPM, ZCWPW1, ADAM12, CDCA3, RAD54L, LDB1, IFI44, SAMD12, PABIR2, WIF1, MYEOV, RASAL1, PLCD3, ERC2, DYNLRB2, GRB14, PSME4, DEK, RRP12, OPN3, ERBB3, FBLL1, ADAMTS1, ACBD4, PPP1R42, RPL9, HAUS6, POLE3, SERPINA4, CEMIP2, TUBB4B, SASS6, WNT2B, RAB20, OPN1SW, ACOX2, CXCL1, BRCA2, NMRAL1, MAP1A, NIPSNAP1, TSHR, IL6, TMEM200A, GRB7, GEN1, TMPRSS13, CDC25B, TNNT1, HEPACAM2, MMP28, SRD5A2, CDS1, CDH16, KIF18B, CCDC24, VAT1, GRPR, LRP1, ZC3H12A, HSPA8, SEMA5A, TMEM191C, KNL1, CLDN10, MMP10, TNN, DCTPP1, ABLIM1, ELF3, MCF2L, PLXNA2, DEPTOR, ADHFE1, RPL3L, PLA2G4C, KCTD7, MAD2L1, TRNP1, CENPA, KRT7, CXXC5, RDH12, AMZ2, WDR31, KLHL30, PDZK1IP1, FBXO5, PIK3IP1, ARL11, GASK1B, FAM81A, CSE1L, GLRX, CNN2, JADE2, ACTG1, WNT9A, SLC12A1, LCP1, POC1A, SACK1D, LRRC46, UNC5C, TCF19, GMPPB, IL33, CRYGS, WNT4, MKKS, HESX1, FSCN2, DLG2, PCDH1, POLI, POLE2, BARX1, NLRC5, KCTD16, CEP85, IQGAP3, ZPLD1, BRIP1, B3GNT4, OPTN, ZC2HC1C, IFTAP, PPFIA2, ALDH1L1, CCDC148, TM7SF2, SPAG5, HMX3, SLC6A11, CCNB1, LGALS3, DLGAP5, SLC2A11, CABCOCO1, TCEANC, ALPK1, PLPP4, FANCB, DDAH2, SLCO3A1, TSHB, PCDHGB3, BEND5, LAMC2, CKS2, LMBRD1, TOP1, YPEL1, TEDC1, COL9A1, NUP160, DIRAS2, MN1, ATAD3A, BEAN1, TTLL6, SLC1A3, CSRP2, PCDHB3, CENPO, NAV3, FGG, NKAIN2, IGSF22, CTSH, LCA5L, PIK3CD, TMEM42, IRS2, POLR3G, STAT1, MXD3, NUAK2, GLIS2, CFAP54, SNX33, HCFC1R1, TICAM2, TMEM72, FHL1, SOX7, COL13A1, ZNF233, MKI67, MIMS2, CFAP119, PXDC1, EMID1, SLC16A5, CENPK, ZNF680, PAPPA, CCN5, KRT9, MCM8, DISP2, SRL, EFR3B, EPHX2, ZWILCH, SCLT1, MEI1, PNPLA6, BTNL8, TTLL3, PREX1, ZNF367, CALCOCO1, MACROD2, ATP8B1, NSD2, LYRM9, POLR1G, PHF5A, RBMX, IL36G, TGM4, SP5, UBALD2, TET1, SCN2A, AGAP2, PTP4A3, SLC20A1, GLIPR1L2, HPS1, DERL3, INHA, IMMP2L, VRK1, CCDC150, FUT1, SGPP2, ENTPD7, RANBP3L, SLC38A2, DSN1, TMEM190, MAPK8IP3, CCDC191, CAPN5, G0S2, STIP1, ULBP3, RDH11, PHLDA2, STAG3, NME9, TRIM63, FLACC1, VIPAS39, CFI, VWA1, DHRS2, ADM5, TMC6, CTCFL, SAMD11, FES, ZFP14, S1PR3, TKT, CDK2, DHCR24, TMEM91, SIRT5, ZNF425, TMT1A, RMI1, TP53AIP1, HCFC1, RTKN2, NANS, METTL3, DHDH, LRRC8D, FOXM1, TBX19, B3GALT6, ABCA5, RTL1, DRC2, HEATR9, PIK3R1, TNFAIP6, CYP1B1, EFCAB5, PAK6, RUNX2, SLC6A8, CCDC159, PENK, PLXNB3, ENTPD3, TSPAN1, ETV4, GPCPD1, HMGB1, NUGGC, HECW2, DCDC1, WRAP53, FGF18, CAMKV, LEPR, SERTAD4, DAZAP1, TMEM37, DHX37, DEPDC1B, MGME1, SLC17A2, ADAP1, SHCBP1, SLC29A3, LRG1, BRI3, MCMDC2, MMP7, IFT38, SOD2, DNAJC22, ASB5, FOXC2, NOL6, ZNF528, PECAM1, SLCO4A1, MDK, HSD11B1L, MMP9, RRAGB, GEMIN8, GAA, SLC27A4, CREB3L4, FN3K, TUBA1C, EDEM1, LIG1, VCAM1, ALKBH8, RAB30, NOP2, DUSP15, SMC4, PHLDB3, NFKBIZ, SLC9B1, AIF1L, KCNK6, CITED2, LTBP1, AMN, TMEM158, PLA1A, CDK1, NOP53, ARL4C, MPC1, CCDC146, ZNF571, CR1L, DNAAF19, LMO1, DCK, WDR97, NOVA2, WDSUB1, PRICKLE4, HASPIN, PSTPIP1, MAJIN, ALDOC, DES, ST14, LCN2, VASN, KIF6, AURKA, PDE6B, WNT9B, C1S, HMOX1, TGFB1I1, IL17RB, ZSCAN18, NEK6, ITGB2, PFKFB4, MANSC1, PLK1, TNF, PROKR2, CALCB, RIMS4, APOE, PPY, SPRED2, VSIR, ZNF534, SEC11C, TM6SF1, SPATA20, PKD1L1, GJD3, SCNN1B, SLC2A12, EXOSC2, LTBP2, RSPH6A, ABTB1, GDNF, AFF2, GRIN3B, RNF223, SLC9A9, SGO2, THAP8, AMPD3, TIMCC, MFSD1, CHEK1, CDT1, VSIG10L, CHAC2, TMEM130, EIF5A, UBE3D, ITPR1, SLC23A1, AS3MT, BATF2, GABBR2, GABRA5, PLA2G4E, LCT, MXI1, SYT4, PTGER3, FOSB, SLC19A2, ASPM, OTUD7A, ERVH48-1, RELL2, HMGB3, GM2A, CLDN23, FAM221B, RPP14, IRF8, KLHDC8B, ING1, TICRR, NCAPD3, CYP24A1, UBE2C, LARP4, MMS22L, ZBTB26, SLC45A1, SLC37A1, MMP3, RPA2, TLCD2, WDR90, TBC1D31, ENKUR, ATR, FBN3, PHTF2, ECT2, TRPC7, RASGRP2, LRR1, PPP1R3B, CHTF18, ICAM1, LETM2, PGAP4, PCSK1, GDPD2, NID1, AIG1, EWSR1, BUB3, TMEM156, KRT19, SLC29A1, ZFP90, AXIN2, EGFLAM, BDKRB1, RTL5, ARRDC3, TSPOAP1, EHF, STAT2, NEIL3, KIF20A, GPR37L1, AHDC1, KBTBD8, RERG, CEBPD, DOK3, NTNG2, PIK3R5, ICA1L, KIF18A, DTL, MYO1G, SGO1, HS6ST1, ATP1A2, GSDME, TAFA3, CLSTN3, LMNB2, LRRC17, EFL1, GNA14, KIF5C, PCK1, IL15RA, ALDOA, MOGAT1, SLC16A14, SDF2L1, RFWD3, ALK, RGCC, MIS12, PKMYT1, NCF2, SLC25A21, HIVEP3, ABCA10, TCF15, HSF4, PLAUR, PPIF, CHRDL2, MELK, UNC119, ARHGAP8, SLC6A16, CSRP1, AGT, FGF10, PTHLH, NUDT1, TTC16, STX1A, C1GALT1C1L, BMP3, NELL2, ZNF581, POLA1, ERAP2, CIP2A, PNN, SEZ6, MCM4, TSPAN10, HNRNPAB, CEP76, ESPL1, FABP5, STMN1, ASAP3, GPC4, ST6GALNAC1, UBE2L5, DAPK2, MAPK8IP2, SERPINA5, CCL2, ARMH1, CFAP65, RRP9, ADAMTS15, NUDT13, SLC7A6, EPHA6, IFIT3, CENPX, PTTG1, MDGA1, SUMF1
Column: KVIR_A_2495838_SM2842.xls-TMP269_vs_PPRV-GeneSymbol

Paper: PMC12036488 (part 2 of 2)
